Paper: PMC8988937
Source: Rummagene, which extracts columns of genes from supplementary tables. Genes are given as human symbols even where the study used another organism, and not in the table's order.

Column: peerj-10-13006-s004.xls-Table_S2-Gene_name
Caption: can be identified, among which 4,958 proteins were quantified in the global proteome (Supplemental **Table S1**)  Supplemental TablesTable S1: The identified information of global proteome of SS, SR and SC groups by TMT. Table S2: The statistics of the i d en tified differential expressed proteins. Table S3: The annotation of uncharacterized proteins identified according to bioinformatics comparison results . Table S4: GO functional cat e g o ries of the DEPs among SS, SR and SC groups. Table S 5 : Protein functional domains of DEPs identified among SS, SR and SC groups . Table S6: KEGG signal pathway enrichment categories of the DEPs among SS, SR and SC groups. Table S7: PPI interaction network of the DEPs among SR, SS and SC groups  Click here for additional data file
Genes (214): A1BG, AAMDC, ACO2, ACOT4, ADPGK, ADSS1, AFM, AFP, AGAP1, AHCYL2, AHSG, AIFM3, ALB, ALOX15, AMPH, ANGPT1, ANXA8, APOA1, APOC3, ARID3A, ATP5MJ, ATP6AP2, AZU1, BKGD, BRAT1, CA3, CADM3, CC2D1B, CCDC50, CD300C, CD3D, CD5L, CEP97, CFAP20, CFI, COG6, COL14A1, CR2, CRP, CXorf38, DCN, DSP, DUSP6, EBNA1BP2, EED, EFHD2, EHMT1, EHMT2, EIF4EBP2, ELANE, ELOC, ELOVL1, EML6, ERAS, EXOC3L1, EXOC6, FABP4, FBLN2, FBXL4, FCN1, FGA, FLNA, FN1, FOXO3, FRMPD3, FTH1, FTL, GAR1, GC, GCN1, GFRA1, GIMAP1, GIMAP8, GMFB, GNA14, GOSR1, GPRIN3, H1-4, HACD2, HBB, HCAR2, HEBP1, HMGA1, HMGN1, HMGN2, HMGN4, HNRNPA1, HNRNPD, HP, HRG, HSPA1B, HSPH1, HTATSF1, IFT57, INA, INPP4B, ISG15, ITIH4, JAGN1, JAKMIP2, LAGE3, LCK, LCN2, LENG8, LGALS9, LMNA, LRRIQ3, LSAMP, LTBP2, LTF, MAVS, MBD1, ME1, MEMO1, MGP, MGST3, MINK1, MMP9, MNDA, MPO, MPZ, MT1F, MTCH2, MX1, MXRA8, MYL4, NAV2, NCOA2, NDUFS6, OAS1, OGN, ORM1, PDCD6, PHF8, PHGDH, PHPT1, PHYHD1, PI4KB, PLAC9, PLCE1, PLIN1, PLIN4, PLPPR4, PPCS, PPIG, PPP1R11, PRPF18, PRPH, PRTN3, PSMD10, PTX3, RAB27B, RASSF4, RBP1, RCC1, RFC2, RGS18, RNF185, RPL26, RPLP1, RSBN1, RTN1, S100A12, S100A8, S100A9, SAA2, SCLT1, SCLY, SDCBP, SDSL, SEPTIN3, SERPINA5, SERPINB5, SH2D1A, SKAP1, SLC40A1, SLC7A1, SLFN11, SNRPN, SOD1, SORBS2, SSR4, STAT1, TAB1, TARBP1, TF, TGM3, THBS3, THOC3, TOE1, TP53BP2, TPM1, TPPP3, TRA2B, TRAF3IP3, TRAPPC1, TSPOAP1, TTF1, TTR, TUBB1, TUBB4A, TUT1, UAP1, UBA52, UBQLN1, VMA21, WDR91, YBX3, YDJC, ZBTB7B, ZMYM5, ZNF512, ZNF792, ZPR1

Column: peerj-10-13006-s004.xls-Table_S3-Gene_name
Genes (271): AAMDC, AARS1, ABCC1, ABITRAM, ACAD10, ACOT6, AHNAK2, ALYREF, ANK3, ANP32A, ANP32E, APOBR, ARMC8, ASL, ATP5MJ, ATP5MK, AVEN, AZGP1, BABAM1, BANK1, BASP1, BLMH, BLOC1S1, BPTF, BRK1, C1D, CBX1, CBX3, CCDC12, CCDC43, CCDC57, CCDC88C, CCT6A, CCZ1, CD177, CD300LF, CDK11B, CELF2, CENPV, CEP192, CETN2, CFH, CFI, CHCHD2, CHCHD7, CHMP3, CLEC2D, CLIP2, CLN5, COA8, COMMD7, CROCC, CSNK2A1, CXADR, CYSTM1, DAP, DEK, DEPDC5, DHX38, DNAJC7, DRG1, DTD2, DTNB, EIF2B1, EIF4E, EIF4G2, EIF5, ELOB, ENAH, EP400, EPN1, ERI3, FAHD2B, FAM107B, FAM234A, FARSB, FLNA, FRG1, GAB2, GABPB2, GADD45GIP1, GART, GGCT, GIMAP1, GOLGA2, GYPC, HADHB, HCAR2, HINT1, HINT3, HIRIP3, HMGN1, HNRNPA3, HNRNPL, HNRNPUL2, IER3IP1, IFRD2, IGBP1, INTS10, JPH2, KGD4, KIAA1143, KMT2D, LAGE3, LRRFIP1, LUC7L3, LYPLA1, LYRM9, MAGOH, MARCKSL1, MATR3, MCC, MCFD2, MIA2, MIEF1, MIX23, MKI67, MRPL43, MRPL45, MRPS15, MRPS21, MTCH2, MYADM, NACA, NCKAP5, NDRG3, NDUFA5, NDUFA7, NDUFA9, NDUFAF4, NDUFB1, NDUFB3, NDUFB4, NDUFB5, NDUFV2, NEDD9, NEXN, NHP2, NSA2, NUCB2, NUDT4, NUP54, NUTF2, PA2G4, PAICS, PAPOLA, PARL, PCBD2, PCLO, PCP4L1, PCTP, PDE12, PDLIM2, PEBP1, PEX19, PILRA, PITPNB, PLEKHO2, POLD4, POLR1D, POM121C, PPCS, PPP1R16A, PPP1R2, PPP4R1, PRDX1, PRPS1, PRTFDC1, PSMD9, PSMG4, PTEN, PTGR2, PUDP, PUS10, PZP, RAB11FIP1, RAB4B, RABGEF1, RABGGTB, RAD23B, RAD50, RAPGEF6, RAPH1, RBM27, RBSN, RCC2, RCN1, RNF113A, RPA3, RPL12, RPL23A, RPL24, RPL28, RPL35A, RPL38, RPS2, RPS25, RRAS2, RSU1, RTP4, SCYL1, SDAD1, SEC23A, SEPTIN5, SH3BP1, SHPK, SKP1, SLFN11, SMS, SNRNP70, SNRPG, SNX1, SP140, SPCS2, SPN, SPR, SRGAP2, SRM, SRSF7, SSU72, ST13, STAB2, STBD1, STK17A, STON1, SUB1, SYPL1, TACC1, TAF1, TARDBP, TBC1D10A, TBL1X, TBP, TERF2IP, TIAL1, TIMCC, TJP1, TMED2, TMEM119, TMEM231, TMT1A, TNS3, TOMM22, TOMM5, TPD52L2, TRANK1, TRAPPC10, TRAPPC9, TRIAP1, TRIM52, TRIOBP, TTC1, TUT1, UBA2, UBA3, UBALD1, UPF2, UQCC2, VAMP2, VPS13A, VPS33B, WDR5, WIZ, WRAP53, WRNIP1, YWHAG, ZC3H11A, ZFAND6, ZFP91, ZMYM5, ZPR1
